Gene lists read by software from the paper's tables and supplementary files (Rummagene). Names were converted to human gene symbols, whatever the organism studied; row order is not kept.

Genes (5): CD44, DOLK, INSR, STS, UCK2
Column: ijmm-44-02-0375.nxml--Population_country
Caption: was observed in 19 studies (68-86) and a negative association in 2 studies (39,87) (**Table II**)  Studies associating telomere length with male infertilityUKCAUSITINDKCNESIR

Paper: PMC6605974
